Paper: PMC7202502
Source: Rummagene, which extracts columns of genes from supplementary tables. Genes are given as human symbols even where the study used another organism, and not in the table's order.

Column: aging-12-103068-s003..xlsx-Sheet1-Unnamed_1
Caption: these 36 genes were hypomethylated, while the remaining 6 (12 CpG sites) were hypermethylated (**Supplementary File 7**)
Genes (36): ABCC1 ABCC2 AKR1C1 AKR1C2 ATP2A2 BRF2 DYRK1A ENG GCLC GPR162 GPX2 IFITM1 IRF7 ITPR3 MAFG MMP23B MSRB1 NEDD4L NT5C OPN3 PGD PRDM16 PRRX2 PTDSS2 PUS1 RRBP1 RUNX1 SCNN1A SIRT7 SPATA13 SPEG SQSTM1 SRXN1 STK10 TXNRD1 UGGT1
